Source: Rummagene, which extracts columns of genes from supplementary tables. Genes are given as human symbols even where the study used another organism, and not in the table's order.

Genes (6): ABCC6 ABCC9 ABCC4 ABCC3 ABCC5 ABCC8
Column: 41389_2024_536_MOESM1_ESM.pdf-0-Unnamed_0

Genes (5): ABCG5 ABCG1 ABCG8 ABCG2 ABCG4
Column: 41389_2024_536_MOESM1_ESM.pdf-0-Unnamed_1

Paper: PMC11437035
